Gene lists read by software from the paper's tables and supplementary files (Rummagene). Names were converted to human gene symbols, whatever the organism studied; row order is not kept.

Genes (42): ADD1, ANKH, APP, ATF3, BCL2L1, BIRC3, BMP2, CASP7, CASP9, CAV1, CD14, DAP, DCN, DIABLO, DPYD, ETF1, F2R, FEZ1, GADD45A, GADD45B, GPX1, GPX3, GPX4, GSN, GSR, HGF, IFNGR1, MCL1, PDCD4, PMAIP1, PPT1, RARA, RELA, RETSAT, RHOB, RHOT2, SAT1, TGFB2, TGFBR3, TIMP2, TNF, TOP2A
Column: 42003_2024_6891_MOESM2_ESM.pdf-7-Identifier_X

Genes (45): AVPR1A, BCL10, BCL2L11, BCL2L2, BGN, BIK, BRCA1, BTG2, CASP2, CASP3, CD69, CDC25B, CDKN1B, CFLAR, CLU, DFFA, DNAJA1, DNM1L, EBP, EGR3, EMP1, ERBB2, EREG, FAS, FASLG, GNA15, HSPB1, IFITM3, IL18, IL1B, ISG20, JUN, LGALS3, LUM, MMP2, PLCB2, PPP2R5B, RNASEL, SMAD7, SOD2, TAP1, TIMP1, TNFRSF12A, TNFSF10, WEE1
Column: 42003_2024_6891_MOESM2_ESM.pdf-8-HMGB2

Genes (45): AIFM3, ANXA1, BCAP31, BCL2L10, BID, BNIP3L, BTG3, CASP1, CASP4, CASP6, CASP8, CCNA1, CCND1, CD2, CD44, CDK2, CDKN1A, CTH, DAP3, DDIT3, ENO2, ERBB3, F2, GCH1, GSTM1, GUCY2D, HMOX1, IFNB1, IGF2R, IL6, KRT18, LEF1, MADD, MGMT, NEDD9, PDGFRB, PLAT, PPP3R1, PTK2, ROCK1, SLC20A1, SOD1, SPTAN1, TSPO, VDAC2
Column: 42003_2024_6891_MOESM2_ESM.pdf-9-SQSTM1

Genes (23): BMF, CCND2, CD38, CREBBP, CTNNB1, CYLD, DNAJC3, FDXR, IER3, IGFBP6, IL1A, IRF1, LMNA, NEFH, PAK1, PEA15, PRF1, PSEN1, PSEN2, SATB1, TIMP3, TXNIP, XIAP
Column: 42003_2024_6891_MOESM2_ESM.pdf-10-BAX

Paper: PMC11439031
